Paper: PMC9553167
Gene lists read by software from the paper's tables and supplementary files (Rummagene). Names were converted to human gene symbols, whatever the organism studied; row order is not kept.

Column: bctt-14-311.nxml--Gene_Symbol
Caption: expressed genes up-regulated and down-regulated in breast cancer cells overexpressing IGF2BP2 are shown in **Table 2**  The Top 10 Differentially Expressed Genes (Up-Regulated and Down-Regulated) in Breast Cancer Cells Overexpressing IGF2BP2CRYBA4OVOL1DLL1RINLDLL3MMEL1PRR34SH2D6CXCL10CARD14PROX1SAMD15PCDHA7UPK3BGOLGA6L9NR4A3SNAP25AQP5FMO5ASTN1
Genes (19): PROX1, FMO5, UPK3B, SAMD15, GOLGA6L9, CARD14, NR4A3, DLL1, AQP5, MMEL1, PCDHA7, OVOL1, RINL, DLL3, SH2D6, CXCL10, ASTN1, CRYBA4, SNAP25
